Source: Rummagene, which extracts columns of genes from supplementary tables. Genes are given as human symbols even where the study used another organism, and not in the table's order.

Genes (25): ACTB NLRP3 NLRP1 NLRC4 NLRP7 NLRP5 NLRP8 NLRP11 GAPDH NLRP14 NAIP CIITA NLRP9 NOD1 NLRP6 NLRP12 PIK3R1 NLRC5 NLRX1 NLRC3 NLRP10 NLRP13 NLRP2 NLRP4 NOD2
Column: 41467_2023_41739_MOESM4_ESM.xlsx-Sheet1-Name
Caption: The siRNAs for **2**  Supplementary Data 2

Paper: PMC10539329
